Source: Rummagene, which extracts columns of genes from supplementary tables. Genes are given as human symbols even where the study used another organism, and not in the table's order.

Genes (844): NFKB2 CYP4V2 CALR3 PHEX BACE2 GCNT1 ADAM22 CYSLTR2 RHBDF2 COL6A5 PGAP4 GUCY1A2 NCKAP5 CECR2 LRIG1 ERAP1 PNRC1 TAFA5 EGR2 SEZ6L IDO2 NEU3 A4GALT RALGAPA2 PRR16 RAB29 MX2 ZNF280B IFNLR1 CTNND2 CP ZNF423 CPED1 PDE4B NFKBIB PLCG2 BCL10 AGO1 CLIP4 NR1H3 TIMP4 DRAM1 CDK17 PLAAT4 TMEM253 KDM6B BIRC3 TMPRSS7 KCNH1 TBX2 ZNF516 PHACTR1 TMOD1 IKBKE SDK1 KMT2A CD74 LRMDA PIK3CB GJC1 CBX6 PALLD CD40 F3 PI3 RNF144B L3MBTL4 CSTL1 GAPDHS LUM DKK2 SBK1 SYDE2 JADE3 ADAMTS12 SUSD6 LRP6 FYN JUNB MST1R HPGD RNF213 PROX1 TANK KCND1 PKP2 TEC ZSWIM4 PCDHA6 EVA1A EPHX2 F2RL3 MMP2 CTSS MSX1 IGSF10 TMEM229B TNFSF13B THAP5 TRAF2 FBXO32 IGFBP3 MARK1 MOB3B ZFYVE27 RBSN ELOVL7 MOXD1 ISG20 PIEZO2 LRRC8B TNFSF15 FAM117A GTF2A1L CH25H SAA1 MMP15 STN1 ZSWIM6 CCIN SHISAL1 ZMAT3 SLC7A11 MGST1 EYA1 IGDCC4 ZFHX2 CCL2 RASSF6 EPAS1 RARB POSTN ABCG1 CASP7 IL15 DNHD1 TNFRSF14 B4GALT5 NTRK2 TESK2 GRK4 MEOX2 PLPP4 GDNF CLDN34 CDC42EP3 ETV7 RGS20 CDK6 CHL1 MID2 GPR84 BRSK1 VGLL4 RASL11B B2M CLIC2 SACK1H CDA ZMAT1 CELSR1 PARP14 MAP3K5 PAPPA NEDD4L ACP5 IFI44L PPP1R15A ZDHHC15 C1QTNF4 ABCC9 FRRS1 CPXM2 FAM43A IL2RG ZC3H12A AMMECR1 HEATR9 RND3 BMP2 PSME2 SEMA7A GDF15 GRHL1 ENTPD3 CREBRF ZNF219 CCRL2 FOSL1 EXO5 MED12L SYTL2 TNIP1 NEGR1 TRANK1 SLC38A4 FGF12 ADGRG2 EBF2 FBRS IL6 ZBTB46 BST2 GABRA1 BHLHE40 SFMBT2 ENPP5 ITGA10 SLC16A2 IL4I1 CHPT1 LYSMD2 SLC31A2 ABR STC1 ANKRD33B YES1 RSPO3 SHTN1 RXFP1 FOXP2 ERAP2 USF3 CXCL8 NLRC5 AOC2 PIANP GRB14 IFIH1 FERMT1 C1QTNF1 SLC16A6 TAPBPL ACOT11 KLHL29 GJA10 SLC2A6 FAT1 CYP7B1 NDST2 DCLK1 PCDHB15 SLC67A2 DMGDH VXN CYP27B1 BCL2 CD177 DHX58 IL1A NEDD9 PDE11A TBC1D22B NOD2 USP54 PLSCR4 ANO6 SLC31A1 GPHN DAPK1 WBP1L TMEM140 IRF1 VWA2 C1S NRP2 ITPKB RIPK2 EVA1C N4BP3 ABHD8 RASGRP2 CYP27A1 MAGI2 MLLT3 AP3M2 LPAR1 SLC25A23 PSEN1 OLFML2B SAMHD1 MCOLN3 SOD2 CACNA1A ANTXR1 TIMP3 AGBL4 SNPH NIBAN1 FOXRED2 PTPRF FAM184B CD70 PARP15 ERN1 BDKRB2 FAM78A SLAMF8 JAK2 FYB1 OLR1 NMUR2 PLEKHA1 CD83 CCL5 CNNM2 HLA-DQB2 RGMA NPHS2 IL23A SCD5 PCSK6 NTN1 PHLDB3 H1-2 EEPD1 IL7R PDLIM4 HAPLN4 TRAF3IP2 SLC4A5 KLF9 AGPAT3 ACSL6 SCG3 OASL ATP8A1 SLC25A29 CYP26B1 CSRNP2 IDO1 WNT5A MAP1LC3C NBEA DGKH DOC2B TNFRSF11B SLC46A2 MLNR NFKB1 PRADC1 KCNH4 ZNF800 CTSH CBX7 MORN3 KAZN CNTNAP5 ATP9A TRIM66 GBP5 TBC1D1 CD82 NMNAT2 STON2 FRMD4B CAVIN4 SHB FAM117B PHETA1 LPAR6 MT2A PELI1 RIGI ARHGAP24 SRGN LCN2 LFNG HOXA1 UGT8 NPAS2 TSC22D3 ABCA3 MTUS1 SLC5A3 LRRTM2 VWA5A ARRB1 CCDC85A RHBDL2 ARSL SLC11A2 GPRASP3 ADORA1 SLCO5A1 PHLDB2 PPFIA2 IL34 PRRX1 TNFSF4 ERMAP SLC12A7 ALDH1A2 KCTD16 PAMR1 NGF SPP1 SLC25A16 GRK3 ADO GFRA1 COL13A1 REL RCAN2 ITGB8 KIF26B ZHX1 GPR68 TBC1D9 CFLAR XYLT1 CPM AKAP5 TGFBR1 COL22A1 MINDY2 IL15RA FAM241B KLHL32 HS6ST2 SHANK2 GRAMD4 FAM110A TSPAN9 RUNX1 GREM1 CASP12 PTPN12 VASH2 FAM171B RASSF5 ARRDC4 TBC1D8 PARD6B SH3PXD2B CCL17 PTPN5 MAN2A2 IFIT2 CACHD1 KCNK5 PLCXD2 LAMA4 AQP6 GBP6 ZBTB1 RFX5 ASAP1 CREB5 GABBR2 TMEM150B TSPAN15 MMP13 ADGRL2 CCL20 SLC8A3 FAM178B CXCL10 ICAM1 RELA BAMBI SBNO2 PAPLN KCNJ8 KLHL21 ZFAND4 DENND3 PDE4D CNTNAP1 BACH2 TTC23L BATF3 RHOJ TP53I11 FNDC3A MADCAM1 SVIL FRMD6 UGP2 RFTN1 TAL2 SLC16A7 PLEKHH1 TNFRSF11A TKT TTC39B GPR83 UNC5B STXBP1 CCL16 AJM1 KCNG3 RRAD ARHGEF28 MARCKSL1 CHST11 YDJC SACK1G TPST1 PDE8A PLEKHA2 MAG CTNNAL1 PARP8 RAB6B UNC79 CIITA WNK2 TAFA4 NPC1 TMEM51 MREG PDGFRB TRIM6 TCF4 DCUN1D3 PPP2R2B LIF ZBTB5 P2RX7 ESM1 C3 BATF2 PDPN PRIMA1 ITPKC SRCIN1 LRP11 VCAM1 TNFAIP6 PHTF2 SOAT2 DEPTOR TMEM62 SHROOM2 DMXL2 KDM7A RGS16 TGFB2 HES6 CSAD FLT3LG CDC42SE2 LVRN CCL8 LONRF1 CCL7 RAPH1 MXRA5 SYK ORAI1 TGIF2 EVI5L SLC35D1 RSPO2 THAP6 DAAM1 CLEC16A SERPING1 CCDC80 TMEM52 ZBED8 CALCRL DTX4 SNN NOX1 P2RX2 LAP3 EMILIN1 CDKN1A IFI35 EFCAB7 TAF4B ELAPOR1 C1R MMP1 IFRD1 MMD ABCA1 GSDMD STX11 FOXO1 CPEB2 NTNG2 LMO4 TRPS1 HDX CRKL TRAF3 EGFR GALNT16 TNIP3 TMEM170B CX3CL1 EXOC6 ZEB2 TRAF1 RASL10B ANKDD1A PSMB9 TFDP2 BTG2 KCNJ2 GRAP2 PLK2 MYCL GLIS2 KBTBD12 MTSS1 GALNT3 TIFA SLC47A1 SULF1 TMEM255A TAP1 ATF3 CHI3L1 PTGES NEURL3 FRS2 IFIT1 NETO2 ERBB3 RBM11 CTPS2 MSX2 SV2B FREM2 PIK3IP1 FOSL2 BNC2 ACP2 PLEKHG1 HRH2 PTGFR SLC27A1 TLR3 TXNIP ANGPT4 HK2 CAMK1D FGF13 HIVEP2 FMO5 RELB MMP9 MDGA1 IFIT3 SRSF12 GCH1 PPP1R26 TMEM151B CXCL16 RND1 CYLD CYRIA ARMCX5 ABTB3 MT-CYB ADRA2A ACO1 RORA KLF10 ZFHX3 FILIP1 SCUBE2 MGLL SMTNL2 MOCOS CPEB4 ICAM5 GALNT10 RDH10 HPSE CLU PIWIL2 TMEM26 NDRG2 TNFSF18 SLC9A7 GLIS3 PAX1 FGF2 GPR63 AVIL EBF4 PTPN14 ACSS3 CDH17 ANK2 LUZP1 IL16 ARHGAP28 ESYT3 EPYC PTGER4 ATXN7 ADORA2A VSTM2L ENPP4 CILP2 TNFAIP2 PKIB CD274 SLC4A4 ARAP2 BCL6 PSMB8 ACHE PLB1 CSF1 ABCB1 TJP1 GDPD5 PRKCB LRCH1 RNF19A RNF2 GPX3 SLC7A1 WDFY4 FRMPD3 SLC30A3 CEMIP2 MMP3 ZNRF1 CHKA CNDP1 PIDD1 INAVA PITPNC1 FST SLC39A8 ALPK3 ZDHHC14 TIMM22 CLSTN3 COXFA4L3 PTGS2 DNAJB14 NBL1 TSKS CLEC4E TNFAIP3 DAPP1 HSD11B1 NFKBIA CTNNA3 SUSD1 SERPINB9 NATD1 SLC22A4 STRBP DUSP22 BMPER IGSF9B ADAMTS4 HLA-DRB1 HECTD4 TCIM MFSD2A ATOSA GEM DSC3 ASCL2 MEF2A ETV6 ZNF853 LIPG OSBPL3 CMTM4 RTP4 PLEKHA8 HIVEP1 SYN2 BMP6 GNAI1 DOK5 CELSR2 MDM2 MB21D2 RTN1 KIF1A UACA H6PD SESN2 GSAP SMPDL3A KIAA1755 TRIM47 SLCO4A1 CUBN SNX10 RNF44 DDIT4L MAFF NMB C1QTNF7 STEAP4 PCSK1 KCNA1 MX1 ST6GAL2 BEGAIN C1RL INA NCF1 GPR137B RAB20 SLC39A14 BDKRB1 STRA6 HJV ENTREP1 IL27RA TMEM150C IRAK3 ZBTB34 HELZ2 HECW1 ARRDC2 GPRASP2 MAP3K8 ADAMTS7 ACOT4 ROBO1 KIAA1549 PNPLA3 BICDL1 TNFSF10 ELL2 SLC2A9 TBC1D16 PAX8 SOX4 PCBD1 MACF1 PI15 ALPK1 NFE2L3 RGS3 SELE ALAS1 VDR
Column: Table_1.XLSX-Supplementary_Table_2-Unnamed_1

Genes (558): IL2RG CREBRF TRIM36 ZFHX4 PARP8 SYNJ1 ARRDC4 EOMES MOXD1 LIF BDKRB2 HIVEP2 ZFHX2 ORMDL1 ATXN7 NMNAT2 NFKBIZ CCNA2 CH25H GLS FBXO42 RPS6KA5 SIRT1 SGPL1 CDON SLC7A5 COL8A1 IL11 BUB1B TMEM86A H2BC21 ZC3H12A NOD2 TBX2 RNF44 PRKCB PHC3 SOAT1 ZC3H6 H1-2 NR4A2 THAP5 SRGN PHEX GEM FOSL2 COL28A1 GCH1 CFLAR MIDEAS PAPPA GSAP KATNAL1 R3HCC1L SAA1 CREB5 TRA2A MEX3A PLK4 AKIRIN2 TMEM170B PIF1 SORCS1 GADD45A KMT2D PTGER4 MAPK6 RUNX1 NMB CEP170 SOCS7 TM4SF20 LEMD3 ITGA4 VXN HOXB2 FRMPD3 HJURP JMJD1C FST TIMP3 WDFY4 PDE4B IL6 NUSAP1 TSC22D2 NUFIP2 HECW2 CDCA5 CXCL16 CASP12 BTG1 PPP1R3F RND1 KLF10 CD82 KMT2A BTG2 HS3ST1 CSGALNACT2 KLF9 SUSD6 ACOT11 CD274 TRIM59 ZFAND4 CD83 CCN5 CSF1 RFX5 SGIP1 FRS2 TRAPPC6B CNNM4 TMEM255A PDLIM3 SCN3A KIF1A IL15RA VDR MMP2 BHLHE41 MYH1 CCNG2 REL ANLN ATF3 SLC7A11 NFKB1 IRF1 RELB TMEM250 ENTPD3 ARID1A KDM6A MED18 LHFPL2 ECT2 ZHX1 SLC10A6 COLEC12 G2E3 RTP4 VGLL4 ATP8A2 FAT4 AKAP13 AOC2 RHNO1 ELL2 BACH2 GBP5 C1RL WIPF2 SLC24A5 CENPI ARL5B CDYL2 CSNK1G1 RASGEF1B DOCK4 SOS2 FOXP1 MFSD2A UBE2C SH3PXD2B RAB33B ESCO2 TOP2A SLC39A14 FAM241B IGDCC4 MACF1 F3 FBXO5 ELAPOR1 PNRC1 CYP4V2 TMEM51 USF3 EVI2B USP31 MAFF FGD4 ZUP1 PLK1 HBEGF SCAI ACSS3 ANKRD12 MAP3K2 CXCL8 TMEM26 METTL4 ZFYVE27 MASP1 KBTBD8 MMP9 USP32 MPP7 LCLAT1 PPP1R9A CALCRL KCNH1 FOXP2 ZFYVE16 PAMR1 MYEF2 RUBCN TXNIP LPP CDKN3 GANC ADGRG6 RTTN LAMA4 ZSWIM4 ZC3H12C ONECUT1 MXD1 KNL1 TMEM267 C1R LVRN KLF12 NTRK2 KIF18A CPEB4 USP54 SESN2 ZDHHC15 SDK1 UBR4 CENPE MYC OLR1 RC3H1 ARRDC3 FBXL2 BAIAP2L1 MGA BIRC3 MAP3K10 ABCC9 RCAN1 UBR5 VWCE GAS2L3 ASPM PPP1R15A UMAD1 AGPAT3 ALPK3 NFYA EGR2 MINDY2 PRDM16 ZNF697 PLEKHG1 MAFG PDE8A FGF2 CENPO CDCA2 TET2 RXFP1 GBP6 TCIM ZBTB5 FKRP SNCAIP KCNA1 POU2F1 E2F2 EPB41 SGO1 SHISAL1 BHLHE40 NEU3 RORA FBXO32 SLC36A1 HUWE1 NCAPD3 SMPDL3A KDM7A LNX2 RBPJ WNK1 PAPOLG CENPL DOC2B IFRD1 OTUD1 TLE2 LRIG1 SYTL2 KCNJ2 PRADC1 RSPO3 SNTB1 LRRC8A RYBP ZC3H8 DYNLT4 TMEM156 GAN NUF2 ZNF699 SLC2A3 FMN1 KCNJ12 PTGES HMGB2 SOCS4 RNF19B NR1D1 IL1RAP TRIM66 EFNB2 ATOSA YARS2 PTCH2 DTX4 PARPBP PLCG2 CPED1 VEGFA CLCN3 GATM VWA5A SYDE2 KIF2C RHBDD1 XDH PCDH17 FNIP2 AVIL MMP13 CCL2 TPX2 ZBTB20 PSEN1 LMTK2 TMEM176A LPCAT2 CCL5 DCP1A SBNO2 ZFP37 STK17B PLXDC2 CECR2 FAM184B ALAS1 DNAJB14 ADAMTS4 ZNF790 ZEB2 MAOA LIN9 GARRE1 RECQL5 TGFBR1 TEAD1 TNFSF10 RAD54L2 FGF9 SRMS KPNA5 ARMCX5 SERINC5 XYLT1 SLC16A7 CHD6 KLHL21 STX11 ANKRD33B NLRC5 PELI1 ZNF800 SLC16A6 NAPB SLC35D1 PSRC1 PGAP4 PCSK1 TEC NNMT TRAF3 SRFBP1 SNAP91 SNX16 CYLD UGCG TRAF1 PKLR ANKRD11 MAP1LC3C OLIG1 DEPDC1 TMC7 CD22 DACT1 F5 HECTD4 SYNE1 BDKRB1 CBLB EVA1A TRAF2 VAV3 GFOD1 KBTBD12 SLC9A7 NAIF1 BIRC6 GNAI1 TMEM176B CCDC77 YPEL2 VASH2 ABCG1 ZFP36 NECTIN4 FGF10 PRICKLE1 CNTNAP1 NIBAN1 MEF2A MST1R NAB1 CBL PRRX1 LRP12 LUZP1 TRIB3 BCL6 ACER2 KDM6B ENPP4 ADAMTS5 SERPING1 GDNF PARP14 SLCO4A1 TNKS FOSL1 MYCBP2 PCDH7 DUSP16 NOL6 MAD2L1BP CYRIA NFKB2 MAFB JUNB NOX4 HSD11B1 TNFAIP3 KIF26B PLCXD2 GPRC5A DDIT3 CAVIN4 PLXNC1 ZBTB25 ARID5B SLC41A1 SPRY4 CENPA DUSP8 LCOR NFKBIA MOSMO TNFSF15 SAMD4A NGF OLIG2 IRGQ ZDHHC14 AP3M2 ARHGAP28 PIP5K1A KCNK5 PHTF2 EGR1 MXRA5 KIF18B BAZ2B EIF1B YTHDF3 PISD PPP1R13B MICU3 FEM1C BRSK1 ZSWIM6 SHTN1 ZMAT3 VGF PKP2 XKR5 ABL2 RASSF1 CDK1 PRSS35 RASGRP2 NDC80 LCN2 SLC3A2 LPAR6 AURKA GORAB PTGS2 IER5 VEZF1 MARCKSL1 SLC7A1 BNC2 LATS2 FGD6 DAAM1 WDPCP ASCL1 CIART UBE2S PCSK6 DTNA CASD1 ERN1 C1S PI15 TSC22D3 SLC25A25 SZT2 TAF4B PLAGL2 EYA4 KLF6 SLC35A1 KIF14 EPG5 EPAS1 RICTOR SLC4A10 ATXN2 PKDCC BMPR1B SAMD8 ATCAY CEP55 TMEM100 JUN FOS CDK17 NFYB ZFP36L1
Column: Table_1.XLSX-Supplementary_Table_2-Unnamed_2

Genes (240): LIF GDNF SDK1 IL15RA C1RL ELAPOR1 PI15 FBXO32 NFKB1 CREB5 LVRN CSF1 CNTNAP1 GBP5 MACF1 CALCRL HSD11B1 C1S MMP9 SBNO2 CECR2 AGPAT3 MST1R CD83 CCL2 ACOT11 GCH1 TSC22D3 PLEKHG1 TIMP3 ABCG1 OLR1 HIVEP2 SH3PXD2B LAMA4 KCNJ2 CXCL16 PLCG2 PDE8A JUNB DAAM1 TRAF1 SYTL2 CD274 LRIG1 PGAP4 ARRDC4 BRSK1 PTGER4 SLC7A1 NTRK2 NIBAN1 CREBRF SYDE2 GEM ZSWIM4 PKP2 LUZP1 NOD2 ZSWIM6 BDKRB2 USF3 TBX2 H1-2 ADAMTS4 ALAS1 IL6 ENPP4 ZEB2 CH25H WDFY4 KDM7A RORA TNFSF15 CAVIN4 CDK17 ZFHX2 IGDCC4 AP3M2 MMP2 VDR NFKBIA ZHX1 TRIM66 LCN2 PAPPA THAP5 PRADC1 PSEN1 TMEM255A PCSK6 KLF9 NLRC5 CYP4V2 SESN2 KBTBD12 BTG2 MOXD1 RTP4 SLC16A7 KDM6B PTGS2 RUNX1 SMPDL3A MXRA5 RASGRP2 RND1 NGF NMB TEC SLC7A11 DTX4 NEU3 KCNH1 PLCXD2 CASP12 RXFP1 SLC9A7 FGF2 KMT2A MEF2A MAFF ZNF800 RELB ANKRD33B BHLHE40 FOXP2 PDE4B ENTPD3 IFRD1 SLC39A14 PRRX1 PHTF2 IRF1 CD82 ZFYVE27 KCNK5 CXCL8 C1R STX11 ELL2 ZFAND4 TMEM26 KCNA1 KLF10 BDKRB1 TRAF3 REL CPED1 SLCO4A1 EPAS1 IL2RG GNAI1 PARP8 DNAJB14 PHEX VXN ATXN7 RFX5 ZDHHC15 FAM184B ACSS3 SHTN1 TNFAIP3 ALPK3 GBP6 EGR2 TGFBR1 PELI1 PCSK1 CPEB4 NMNAT2 CYRIA AVIL ATOSA F3 PRKCB RNF44 TMEM51 ARMCX5 FRS2 PAMR1 SLC35D1 BIRC3 ZMAT3 TXNIP HECTD4 ARHGAP28 MINDY2 SUSD6 MARCKSL1 SHISAL1 DOC2B EVA1A FAM241B VASH2 GSAP PNRC1 ATF3 FOSL1 ZBTB5 CYLD FOSL2 XYLT1 KIF1A VGLL4 SERPING1 ZDHHC14 PARP14 BNC2 PPP1R15A SAA1 SLC16A6 TNFSF10 AOC2 KLHL21 FST TMEM170B CFLAR NFKB2 LPAR6 TAF4B TCIM RSPO3 BACH2 PTGES ABCC9 CCL5 MAP1LC3C FRMPD3 USP54 MFSD2A VWA5A ZC3H12A KIF26B TRAF2 SRGN ERN1 BCL6 MMP13
Column: Table_1.XLSX-Supplementary_Table_2-Unnamed_3

Genes (325): RCOR2 PREX2 KHK FAM81A EPHB2 ASPN CNN2 KCNE4 FGF5 ABRACL PRAG1 FBN3 GCDH LDB2 IL18R1 PGRMC2 DCXR NPR2 NYNRIN GALNT6 SHOX2 IL33 KTI12 HPCAL1 SATB1 TLX2 RPL22L1 TSPAN18 CDC42EP1 SLC14A1 PARP3 DNAAF1 CLEC3B SMOC1 GALNT12 PLEKHG4 AGPAT2 FIGNL1 ARSI TTC12 BCL11B ARHGAP20 NT5C FOXF2 DOK6 CA4 ADAMTS1 TMSB10 ADGRG1 SIX1 MGST3 MYOCD IMPA2 LGR4 RAB3IL1 BDH1 TIMM10 TBX5 CLIC1 NES CRABP2 ITGA7 OPA3 IFT22 FAM78B GJB5 AVPR1A TBXA2R CTHRC1 CARD10 FGF7 KAZALD1 SSC5D NFATC4 METRNL NIPAL2 AFDN ABCA8 IGF2BP1 RIT2 SCN8A CIMAP1C RANGRF CNRIP1 BAALC AHRR LRRC8E TM4SF1 HMGB3 DHRS13 MEDAG CYB561 RASD2 PC DHTKD1 ROMO1 MPIG6B PDLIM1 MORN2 ELN LMO7 AXL CISH DBNDD2 MRC2 UQCRB RUFY1 CDH2 PDE3A DNAAF3 PFDN6 SPINK5 P4HA3 CBLC GALK1 PDGFRA NPTX1 EPB41L4B RXRG PPARG EXOC3L2 BLVRB PMM1 PTK2B TRIOBP STAC2 HAPLN1 CA2 HEXIM1 PLEKHF1 VCL CTXN1 PITX2 EPHB1 OSR1 NCAM1 POLR1G SNX21 LMO3 CACNA2D2 IGFBP4 SAT2 CD55 IFT43 IGFBP5 SEMA3B CD248 SELENBP1 DHRS3 NHERF2 PALM3 SPRY2 PEG10 TFAP4 PLD4 COXFA4L2 ITGB3 PPL ARL4D IL33R INPP4B OSR2 CLEC11A LGR6 FBLN7 CLDN1 KCNQ2 PMVK ZNRD2 TPPP3 CMKLR1 PPP1R3E PLA2R1 FABP3 DEF6 OSTF1 CYP1B1 CRIP1 HNRNPA3 ZNF395 GLI1 JUND PTPRD MAD1L1 LMNB1 NOTCH1 HMOX1 SLC27A3 VSTM4 POLR3G SPSB4 C11orf97 PSMB6 DNPH1 BCAS2 HTRA3 PRELP SYT4 KLHL34 NNAT LNX1 FLNC CAVIN1 CRISPLD2 OBSCN PRR33 MAMDC2 MEST IGFBP6 SNAI2 FREM1 LDLRAD3 APCDD1L HRCT1 HEY1 TRIB2 BCAM EFEMP1 ALKBH7 ANAPC13 APBA2 ZMAT2 CHST8 TENT5A HR PAFAH1B3 SDC1 SPNS3 OLFML2A SEMA3A CLXN CLBA1 LRRC73 ARRDC5 ERH ZNF771 IQCK GPS2 LBH IQUB EFHC1 MMP19 PRSS53 GJB3 TRAPPC2L CLDN6 SARDH LRFN4 GATA3 KCTD12 KCNJ4 MED11 CFAP45 SEC61G MEA1 GCAT DYNLRB2 VGLL2 GMPPB KCTD17 MROH8 GPR156 CPLX2 ALDOC DRC4 ANXA5 POPDC3 CELF2 GADD45GIP1 CSDC2 CTSZ LMX1A OGN SPA17 ZYX UCHL1 AQP1 ALOX15B RALGPS2 BEND6 RASL11A CDH6 HCFC1R1 MFAP2 MAP3K6 HINT2 SRM AADAT EPHA3 NOG CAPN5 DMD GAS1 ACKR4 TCTN2 TBC1D8B ANGPTL1 FAM131C DBI SEMA4D LGALS1 OCIAD2 EEF2K TRIL SMIM1 EZR UCP2 CCDC148 PIM1 NTHL1 LGALS3 CEP89 PCBP3 CRIP2 PCDH12 PRSS23 GMPR ABLIM3 ANK3 CADM1 WDR4 SNRPD1 MTMR11 SERPINE2 FHL2
Column: Table_1.XLSX-Supplementary_Table_3-Unnamed_1

Genes (421): PGP PLIN3 DMD BCL11B BLVRB LGR4 SPINK5 AFDN IQCJ-SCHIP1 LSS TP73 ACKR3 SPAG7 GJB5 RAB20 CRYL1 PALM3 SLC35F2 CLDN6 WT1 ACTL10 RANGRF JAKMIP2 RGS9BP PRR33 PLEC TMEM102 FHOD1 OBSCN VSTM4 TBX5 TTC21B CBLC ALDOC SYNE3 TMEM214 SEMA4D TRIOBP TMSB10 EZR GAP43 ABLIM3 HEY1 LAYN SEC61B MNMIP1 CHAF1B TCTN2 CLDN1 ZNRD2 SOX9 NECAB3 TPPP3 SPICE1 SPATA17 ESYT1 FAM217B CCDC8 HEXIM1 FIGNL1 SLC40A1 TBCC ERH SEC16B CHST8 KIF7 CRIP2 CDK2AP1 TREX2 WARS2 LRRN2 PHYHIPL AHSA1 CTNNBIP1 TCHP CPLX2 DBNDD2 ITPR3 LDLRAD3 GALNT6 MAGED1 HSPH1 HMGCR CSGALNACT1 CARD10 CELF2 ZNF395 PCBP1 YIF1A KIAA1671 NIBAN2 HELLS ID3 OCIAD2 NUP93 CHST12 DLEC1 GINS4 CHST9 SH3GL3 BMP4 TPBG MUC20 IGF2BP1 KLHL34 SAMD1 PRDX1 ALOX15B TSKU BCAM PIR TNIP2 NCBP2 PLA2G15 GSTO1 LIN7B HMOX1 SNX21 HOXB8 SPSB4 MRPL10 TENT5B CARMIL1 FDFT1 CACNA2D2 RIBC1 KAZALD1 CCDC102A TSKS PLCD1 APBA2 GADD45GIP1 NHERF1 ECHDC3 TCAF1 BDH1 ARL4A TADA3 TNFAIP8 COXFA4L2 HNRNPA3 ANKRD35 LRFN4 PFDN6 EBNA1BP2 GRIA3 IL34 HDHD3 INPP4B CNN2 DHRS13 CA4 MAP3K6 ADORA2B FGFR3 ILDR2 MAP2K6 CFAP45 PRSS23 ROMO1 SYT7 FHL3 IGSF9 CHCHD7 MCM2 FASN CCDC57 S100A13 IFT43 NUAK2 MCF2L PITX2 LFNG IGFBP6 RPA2 PPL SEMA3B FAM81A NPM3 CLEC14A LOXL1 ZFYVE21 KCTD17 KAT8 TMEM121 SUMO2 MSH2 SIGIRR HOXB5 CDR2L GMPR ME3 TRIB2 COL7A1 DMAC2 UCP2 SEMA3A ASB9 STX4 IDO1 ELN ZNF483 UNG MGAT3 INSIG1 GLUL SLBP CMKLR1 STAC2 SLC27A3 RASD2 PAQR4 TRERF1 ABRACL GMPPB CTSZ RAB3IL1 EGFLAM SIX1 EPHB2 RMI2 MCM3 FMNL1 OGN ATP5F1D CALHM2 MAD1L1 GLT1D1 UBXN1 SPR KCNH3 TMEM164 APCDD1L GAS1 DPF1 HRCT1 SNAI2 ARHGEF25 TBXA2R TRAF5 CAPN5 ACAA1 C11orf97 NAT9 GJB3 FOXF2 DHDDS ZYX CAVIN1 IMPA2 SMARCD3 EXOSC5 MME EPB41L4B NES CADM1 MRAP2 ZNF672 GNAZ TFAP4 FAM131C CNRIP1 CD248 KCNK6 ASPA S100A4 S100A6 SLC43A1 MEOX1 SEMA7A SQLE ZW10 PAFAH1B3 CHTF18 SPNS3 EXOSC4 FMN2 MCM5 CRIP1 GCDH GADD45G KCTD12 FCMR LMO3 DEF6 KCNJ4 EPHB1 POPDC3 SMIM1 GPKOW PDXP ARL4D PCDH12 ACAT2 DCXR DHRS3 RCOR2 MEA1 RRBP1 MAP4K2 VSIR RPUSD3 SRM GREM2 SCN4B PRAG1 ACD TRIL NUDT18 BEND3 SEC61G MICAL1 AQP1 SRSF2 GAS7 CCL14 OLFML2A NDUFS3 CLEC3B IDH2 EEF2K GALNT12 ADAMTSL5 MYOCD PPIH ZNF704 EXOC3L2 KLK4 MSH6 DLL1 LTBP4 ITGA7 ALYREF WDR76 LRRC27 GSC NEIL2 POPDC1 TTC39C SARDH DKK1 LRRC8E GINS2 DUSP5 SEMA3D APLP2 CD9 MBOAT2 CDC37 CD34 SSC5D BIN1 CRISPLD2 MET TUBB2A LRRC73 SUSD2 TRIM7 SRRT TSPOAP1 MCM4 WNT2 GRIA1 PTN METRNL MUTYH NHEJ1 SELENBP1 LAMTOR4 PRKCD STK32B MGST3 PPARG FLI1 INF2 LRRC46 MAP1A PARP2 PFN1 AVPR1A PRDM11 CBR3 FABP3 MTMR11 NYNRIN MXD4 CHMP2A DEK HSCB GPS2 HR CDCA7L RUFY1 LRRC59 DRC4 LAG3 ACOT7 NOTCH1 HINT2 CEP89 FBN3 JAG1 HMGA1 PNKD ISYNA1 DBI UROD HSPB1 PDLIM2 PLD4 PLA2R1 ZNF23 KMT5C PSMB6 CDC42EP2 NARF B3GAT2 PLEKHG4 PTER GLI1 SELENOS
Column: Table_1.XLSX-Supplementary_Table_3-Unnamed_2

Genes (162): EZR GALNT12 PLEKHG4 SELENBP1 RCOR2 EPHB2 HNRNPA3 FIGNL1 GLI1 KAZALD1 CBLC EPB41L4B GALNT6 RANGRF SNAI2 GMPR MTMR11 CPLX2 NES TRIL ABLIM3 IGFBP6 DBI AFDN RUFY1 AVPR1A CAPN5 GJB5 EEF2K SPSB4 SLC27A3 PCDH12 COXFA4L2 LRFN4 TPPP3 FBN3 HR KCTD12 ITGA7 BCL11B MAD1L1 FAM131C PSMB6 PRSS23 IFT43 BLVRB SRM GJB3 LDLRAD3 DHRS13 OCIAD2 SEC61G DRC4 CACNA2D2 KLHL34 ERH SNX21 TMSB10 SPINK5 LMO3 CLEC3B CLDN6 FAM81A FABP3 OBSCN ROMO1 ABRACL EXOC3L2 CADM1 CELF2 SARDH CRIP2 PPL GPS2 IMPA2 TBXA2R PITX2 HMOX1 LRRC8E ZNF395 RAB3IL1 DBNDD2 UCP2 SMIM1 TCTN2 GCDH SPNS3 GMPPB PLD4 APCDD1L CLDN1 DMD OLFML2A STAC2 CAVIN1 SEMA3A INPP4B KCTD17 CNN2 ARL4D MYOCD PFDN6 CFAP45 APBA2 ELN GAS1 METRNL TRIOBP SIX1 DHRS3 HEY1 MGST3 CRISPLD2 PLA2R1 CA4 POPDC3 PPARG MEA1 PRR33 SEMA3B LRRC73 SSC5D ZNRD2 RASD2 NOTCH1 HRCT1 PALM3 VSTM4 CRIP1 CTSZ EPHB1 BCAM OGN C11orf97 CMKLR1 FOXF2 BDH1 KCNJ4 CHST8 ZYX TFAP4 ALOX15B ALDOC CD248 HEXIM1 AQP1 CARD10 PAFAH1B3 DCXR TBX5 HINT2 GADD45GIP1 NYNRIN MAP3K6 TRIB2 CNRIP1 PRAG1 LGR4 IGF2BP1 SEMA4D CEP89 DEF6
Column: Table_1.XLSX-Supplementary_Table_3-Unnamed_3

Paper: PMC11338805
